Gene lists read by software from the paper's tables and supplementary files (Rummagene). Names were converted to human gene symbols, whatever the organism studied; row order is not kept.

Genes (11): NF1 STAT3 ERBB3 PPP2R1A SDHA AXIN1 CDH1 KMT2D MSH3 MGA CREBBP
Column: fonc-15-1551038.nxml-Table_1-A_Pancreatic_tumor_tissue

Paper: PMC11997870
